Paper: PMC9643829
Gene lists read by software from the paper's tables and supplementary files (Rummagene). Names were converted to human gene symbols, whatever the organism studied; row order is not kept.

Column: Table_5.xlsx-CoV-targets_in_domain-Gene
Caption: Click here for additional data file
Genes (328): HSPA8, HSPA9, PABPN1, SELENOS, SAE1, VASP, FANCD2, UBL4A, MARK3, EIF3G, FAF2, PABPC1, ARNT, LGR4, CTCF, LMNB1, TNFRSF1A, KPNA3, EIF3B, SNX1, EMC2, SSBP1, PPP2R1A, PSMC5, MRE11, PRKACA, PSMC4, MET, USP9X, MIB1, ELAVL1, RBL1, GABARAPL2, PCBP1, FAS, TNFRSF10A, CLINT1, HSPA2, YWHAE, AP2M1, DCP1A, VAMP3, XPC, ACVR1B, G3BP2, FANCG, PKP2, STX4, DNAJB1, EXOSC8, GSK3A, DCTN1, ADAM9, NUP54, DIS3, CD81, PDIA3, MYO6, ANXA6, TAF2, CAND1, CAV1, EIF3H, SHC1, HNRNPA3, ATP6V1B2, AP2A2, SCRIB, DICER1, FMR1, STIP1, TELO2, STAM2, FXR1, RAE1, RB1CC1, GNB1, CARM1, CCT3, EIF3E, RIPK1, KPNA5, ACLY, RPS7, ACVR1, PSMC2, STX7, MAPK3, RBX1, EXOSC5, ORC4, HSPA5, PSMA4, PSMD8, NUP62, RAB5A, BAMBI, HSPA1L, DIS3L, TPM1, TGFBR1, SEL1L, MSH6, VDAC1, SLC3A2, NUCLEOLIN, KANK2, MAVS, LARP7, RAD23A, USP7, RTCB, AKAP8, DNAJC7, UBR5, PEG10, MPHOSPH6, SMAD2, NPLOC4, HSPA4, HNRNPK, RPL6, ERBB3, RNF8, SNAP25, DCAF7, HDAC2, ATP2A2, EEF1A1, RNF41, BAG3, UBE3A, SLC25A5, EIF3I, NXF1, HNRNPM, TAF4, DCAF1, TAX1BP1, PSMD12, FKBP1A, EXOSC2, FKBP8, PSEN1, ZWINT, ENO1, KEAP1, PTPRJ, HAVCR1, VAMP8, EIF3F, SYMPK, MARK2, COMMD1, PTPA, TIMM17B, AMBRA1, CANX, FHL2, ARHGEF2, EP300, PRIM1, KPNA2, STUB1, EIF3C, KPNA1, RAD17, TUBA1C, WBP2, BAG6, EIF3A, ATR, RNF20, CSNK2B, EXOSC3, CCNT1, ZDHHC18, CDK4, ATM, RABEP1, IBTK, BAG2, ERLIN2, PTPN11, CAPRIN1, AATF, BLM, TFRC, ZBTB16, SMC6, TCF3, PPP4R2, DERL2, USP13, CTNNA1, BMPR1B, GSN, CLIP1, TPR, TRAF2, PHB2, PRIM2, TBP, PHB1, DNAJA1, NUP133, XPO1, PPP2R2C, NBR1, ILF3, BMPR2, TRIM3, NPM1, TNRC6C, TIMELESS, PSME3, UBE2J1, UBQLN1, NOTCH3, ZW10, EIF3L, VAMP2, IRAK1, TUBA1A, NFE2L2, CRKL, G3BP1, GTF2F2, RB1, ELOC, SND1, PSMD4, VIM, PRPF40A, EIF3J, AMFR, STX12, PCNA, CUL2, BNIP3L, CDK5RAP2, VAMP7, JAK1, ERCC3, EIF3K, HAX1, CTTN, VAMP4, SEC61B, UCHL5, NDRG1, CALD1, VDAC2, CKB, LATS1, UCHL1, TNIP1, POP4, CSNK2A1, DDB1, HECTD1, DDX21, POLA2, NAP1L1, RAD23B, EIF3D, TMEM131, COPS4, NUP85, CCAR2, FANCI, MAPK1, TTI1, RHOA, WWP1, UBE3C, GJA1, JAK2, AP2A1, CD44, PDS5A, MUL1, B2M, PPM1A, TUBB, RIF1, KPNA6, PPP2R2A, TANK, PSMD11, EZR, UPF1, MED24, HLA-E, HMGA1, NSD2, HINT1, SERPINH1, ACVR2A, RNF40, SRSF1, EIF3M, BMPR1A, PSMA5, MDM2, CDK12, MAPRE1, ROR1, GNA13, ITGB1, GAPDH, TBK1, WWP2, HERC2, RANBP9, CSNK2A2, ELOB, TRIM32, EXOSC1, AHR, PAM16, STAT3, CASP8, RHOB, UFD1, BRD4, RCHY1, NDUFA10
